Paper: PMC11633361
Gene lists read by software from the paper's tables and supplementary files (Rummagene). Names were converted to human gene symbols, whatever the organism studied; row order is not kept.

Column: JEV2-13-e12522-s004.xlsx-Table_PLSDA_based_VIPs_SeqClus-Unnamed_12
Genes (26): ADAMTS9 ATP2B2 ATRNL1 CA10 CTNND2 FMNL2 FOXN3 GLDN ID1 KSR2 LINGO2 MAGI3 MIER3 NAV1 NSMCE2 PDP1 PRKAR1A RNF180 SCOC SNTG1 SORCS1 SPAG16 TTC27 USP9Y VAV2 ZFAND3

Column: JEV2-13-e12522-s004.xlsx-Table_PLSDA_based_VIPs_SeqClus-Unnamed_14
Genes (26): AFAP1 ATP11C ATP2B2 ATRNL1 CA10 FMNL2 GABBR2 GLDN GPC5 ID1 LCOR LINGO2 MIER3 NSMCE2 OPTN PRKAR1A RAB2A SCOC SNTG1 SPAG16 ST7 STRN3 TPK1 TTC27 USP9Y VAV2

Column: JEV2-13-e12522-s004.xlsx-Table_PLSDA_based_VIPs_SeqClus-Unnamed_16
Genes (272): ABTB3 ACSM6 ADAP1 ADK ADTRP AFAP1 ALK AMPH ANKS1A ANLN ANTXR1 ARAP1 ARAP2 ARHGAP10 ARHGAP4 ARHGEF19 ARL5C ARMCX5-GPRASP2 ASCC1 ASIC2 ATP11C ATP8A2 ATRNL1 BARD1 BBX BCL11B BFSP2 BIRC6 BRCA1 BTLA C16orf54 C16orf78 C21orf58 C8orf74 CACNA2D4 CADM1 CADM2 CALN1 CAMKMT CAMTA1 CARD11 CASP8AP2 CCDC57 CDH15 CDK2AP1 CEMIP CEP112 CERKL CFAP43 CFDP1 CIMAP1D CLEC2D CLNK CLVS1 CNBD1 CNTNAP4 COPG2 CPEB4 CPQ CPSF3 CSMD1 CTCF CTDNEP1 CTNND2 CYBB DACH2 DCAF1 DCDC1 DCHS2 DENND1B DENND6A DIAPH2 DIS3L2 DISC1 DMGDH DNAH10 DOCK1 DOCK6 DOK1 DPP10 DUOX1 DYM DYSF EBF1 EBF3 EFNA3 EIF6 ENOX2 ERBB4 ERGIC1 ERO1B F5 FAM167A FAM184B FAM90A7 FHIP1B FIP1L1 FOCAD FOXN3 FOXP1 FRMD6 FRMPD4 GABRB1 GADL1 GBE1 GBP5 GFPT2 GLDC GNAQ GPC5 GRID2 GRM4 GRM5 HABP4 HAVCR2 HMBOX1 ID1 IGFBP7 IMMP2L ITPR2 KANK3 KCND2 KCNQ4 KDM4C KDM5B KIAA1217 KIDINS220 KLHL6 KLRD1 KRT19 KRT8 KSR2 LARGE1 LCOR LDB1 LENG8 LINC02210-CRHR1 LPAR1 LPP LRBA LRP12 LRPPRC LRRC7 M1AP MACROD2 MAGED1 MAGI2 MAGI3 MAP7 MAP7D2 MBOAT2 MECOM MOB3B MRTFA MTHFR MTX2 MUC12 MYO3A MYRIP MYT1L NAV1 NAV2 NEK6 NEK7 NFKBIZ NRG1 NRXN2 NRXN3 NSMCE2 NTN1 OC90 OPTN OR8S1 OTOG PAOX PCDH19 PCDH9 PDE4D PDE8A PHACTR3 PHC1 PHTF2 PIK3R1 PKHD1L1 PLPPR3 PMEPA1 PMM2 POLA1 POLK POMGNT1 PPARG PPP2R3C PRKN PSMD8 PTGR2 PXDNL QRICH1 RABEP1 RABGAP1L RARB RBFOX1 RBM47 RFC3 RGS13 RIMBP2 RIMS2 RMND1 RNF130 RNF24 RORA RPH3AL RPTOR RREB1 SAXO1 SCARA3 SCN5A SEC31A SECISBP2 SH3KBP1 SHANK2 SIPA1L1 SLC12A2 SLC15A2 SLC1A2 SLC27A2 SLC35D4 SLC35F3 SLC35F4 SLC37A3 SLC7A14 SLCO3A1 SMS SMYD3 SPRY1 SREBF2 SRSF12 ST3GAL5 ST7 STAB2 STK35 STRN3 STXBP6 SWT1 SYT1 SZT2 TAL1 TATDN3 TBC1D14 TEAD1 THRB TIMD4 TMEM259 TSHZ2 TSNARE1 TTC7B TTYH2 TUSC3 UBR5 UNC5C USH1C VEPH1 VWA2 WDFY4 WDR25 WDR89 WIPI2 WNT11 ZC2HC1A ZNF141 ZNF26 ZNF536 ZNF695

Column: JEV2-13-e12522-s002.xlsx-Hoja1-Unnamed_2
Genes (41): ABTB3 ALK ATP11C BIRC6 C21orf58 CEP112 CFAP43 CNTNAP4 CPQ CTDNEP1 CTNND2 DCDC1 DIAPH2 DPP10 DYSF FHIP1B FOCAD FOXP1 GLDC ID1 KRT19 LENG8 LPP MAGI2 MOB3B NEK7 NRXN2 OTOG PIK3R1 PMM2 PPARG PTGR2 PXDNL RBM47 RCL1 SHANK2 SMS STRN3 SWT1 THRB TPK1

Column: JEV2-13-e12522-s002.xlsx-Hoja1-Unnamed_4
Genes (14): BBX CPA4 EIF6 F5 FAM167A FRMPD4 GLDN HABP4 ID1 MBOAT2 PPP2R3C TTC27 WDR25 ZNF695
